Source: Rummagene, which extracts columns of genes from supplementary tables. Genes are given as human symbols even where the study used another organism, and not in the table's order.

Genes (186): ZNF821, MICALL2, CERS4, FGD3, INTS8, PITPNM1, RECQL5, PBX1, TRAPPC9, DNASE1, LLGL2, PGA5, DPYSL2, MAGI1, IL34, RUBCNL, WDR27, PTK2B, FADS2, TBXAS1, NET1, ASPSCR1, SLC6A6, HEG1, ELMO2, RPIA, PKD2, ABHD12, PYGB, SPPL2B, FAT3, NACC1, TM9SF4, KLHDC4, ARFGEF3, PICALM, CARMIL2, LRRC20, ATRN, CLCN7, ACSF3, SLC3A2, ALX3, RBFOX2, TMEM200A, SMG6, PLCXD3, DNAJC25-GNG10, IDH2, IL2RA, ATM, AQP7, PPM1H, ERC2, EIF5A2, MBD6, ADAMTS12, PLEKHA3, DENND1A, EIPR1, PDE4D, CERS1, CHMP1A, PNKD, PDE4DIP, TACR2, RNF8, KCNC3, LYN, GNB3, CCDC13, CACNA1C, ABLIM3, SEC24B, NKAIN3, ILF3, ZC2HC1A, CYP11B2, ETV6, ARHGEF1, HAPLN3, AMOTL2, KLHL22, VCPIP1, PLB1, FGD5, USP32, PILRB, KDM3B, NPR2, GAA, ST3GAL4, GRIN2B, GRIK4, CEP104, TAF13, SERPINB10, ADGRD1, NEDD9, NOS1, CACTIN, MROH1, KAZN, PRKAR1B, FOXJ1, LAMA3, KIAA1671, BNIP3, ERMARD, RIBC2, LGMN, PDE4A, SGCZ, CACNA2D3, SCUBE1, BICRA, GPR132, ITGA6, PLA2G12B, CD209, CLIP2, FGFR1, PDSS1, ZNF274, ECE1, SNX27, BOC, SFMBT2, ITGA9, KCTD1, MAP3K11, YEATS2, EMID1, NUMA1, SNAI2, SLC9C1, VKORC1, ARHGEF3, RAP1B, PCSK5, GDF1, CUX2, DLG2, NUMB, APOBEC3F, CUL5, CPAMD8, RYR2, AGBL4, VAT1L, KCNK10, SRGAP3, FOXP1, TEPSIN, SLC24A2, EMX1, RBFOX1, MAPK11, TELO2, IGSF21, MEN1, INPP4B, TESC, FAM120B, TMTC1, FER, TMBIM1, ABCB8, HCLS1, DLGAP2, SLC11A2, DNAJC25, CPNE2, SHISA9, DOK6, GHR, CELF2, TMC3, SIPA1, BSG, SLC24A3, GTF2IRD1, SPAG8, BABAM1, PML, ZNF423
Column: 41388_2022_2213_MOESM8_ESM.xlsx-Supplementary_Table_2-Unnamed_4
Caption: The degree of DNA methylation is reportedly reduced in NSCLC [2**1**]  Supplementary Table 1

Genes (228): MYO1E, IGF1R, SFMBT2, FAR2, LDLRAD4, RSPO2, ZXDC, NGF, BORCS5, COL22A1, COL4A1, ARHGEF10L, CATSPERG, PTPRN2, LMTK1, CDC42EP1, RAC1, PRKCH, GPR155, SP6, FAAP20, FGGY, CYP20A1, STYK1, ITGA10, COLEC12, AUTS2, NCOR2, CNOT12, VWA3B, TRPV4, KIAA0825, USP34, ADGRL2, PCSK6, ARHGDIB, LHFPL3, TRHDE, ADAMTS17, GEM, TOP1, PTPRF, STAT5B, CISD3, EXOC6B, NBEAL2, CDH4, ARHGDIA, PPP1R12C, MYO15B, SYDE1, KCNJ12, KIAA0040, SPPL2B, CACNA1D, MECR, LPP, ALDH18A1, SPTBN1, NINJ1, SLC2A5, CAMTA1, SPEG, TLX1, PML, AXIN1, CHKB, SYT7, GJD3, RPS6KA2, SH2B3, SIPA1L2, GSE1, CCND1, RASA3, TSHZ1, COLGALT1, GABBR2, TIMP2, FBH1, PCGF2, GRK5, UBE2E1, MLKL, CAPSL, LSM4, ABCG1, SMPD3, ADAMTS18, ZNF704, CDC14A, NBPF10, TAFA2, EXOC4, ETV6, TNS2, FRY, RAI1, TANGO2, OPCML, PRDM14, FRMD3, HDAC5, BSG, SHANK2, EPHB3, TRABD2B, TRIM7, PRKCZ, BCL6, ITSN2, PHF20, RALGDS, RXRA, FCHSD2, LARGE1, MUC7, NHERF2, ETS1, MYOM2, SMARCA4, NPLOC4, TGM2, RPS2, CARS1, TINF2, CHST15, YIF1B, MAP1S, IQANK1, APOA1, WDR81, TLN2, BAGE4, NUFIP1, RBFOX3, IPO13, ZSCAN20, SPNS3, PSEN1, SIGIRR, GRK1, SORBS3, ZNF469, ZNF837, PDE10A, MARK3, PTPN2, IGF2R, TNFRSF25, VWC2L, HAO1, PRELP, GTF2IRD1, SYT15, TNFAIP3, IRAK2, NIBAN2, ACER3, ELMO1, TCF7L1, CAST, GBA3, LIMS2, CCDC13, ULK2, TTC12, VAV3, BAGE3, SAXO2, AQP1, PARPBP, KDM2A, PDE1C, GPC6, PRKG1, CCNF, KHDC4, SKI, BCAS3, DLGAP1, SLC22A2, COL18A1, PTTG1IP, RBM45, TPPP, XKR4, IZUMO1, MAP3K9, CFAP221, PROX1, VPS53, ARHGAP31, ADD3, ISOC1, MCOLN2, GCC2, TBC1D2B, MGST2, TTC19, KLF3, TBXAS1, IRS1, GPX4, GRK6, TRAF7, RERG, GAS2L1, PIP5K1C, CNBD2, ZMIZ1, MAN1C1, AGO2, MOB2, ENDOV, INTS1, NADK2, SELENOM, MCF2L, UBE2E2, WFDC9, LRRC4C, BMP8A, LDB2, PLXNB2, CFAP65, SLC7A7, ZBTB7A
Column: 41388_2022_2213_MOESM8_ESM.xlsx-Supplementary_Table_2-Unnamed_11
Caption: The degree of DNA methylation is reportedly reduced in NSCLC [2**1**]  Supplementary Table 1

Genes (60): SMARCA5, PYGM, FRG1, NCOA3, CCDC88C, FANK1, FHIP2A, DHX8, NXPH1, SAMD7, BSG, HSD17B11, MYO5B, CCDC175, FAM110B, TERT, ICA1, CRPPA, GTF2IRD1, SEMA5A, EML6, BAGE4, NCF2, NELFB, MCCC1, UPF1, PARP10, TSHZ2, SORBS1, BAGE, ACADM, OTOP2, FBN1, HPSE2, MCF2L2, MYH11, MACROD2, CATSPERB, KIAA0586, STON1-GTF2A1L, ZFP30, ZC3H3, CLIC4, TTC7A, CHST11, VAV3, BAGE3, FOXK1, NRP1, ECE2, DENND3, YWHAQ, NRG1, RUNX2, SLC9A3, FMN1, RPL30, AQP7, LHCGR, SAMD4A
Column: 41388_2022_2213_MOESM8_ESM.xlsx-Supplementary_Table_2-Unnamed_18
Caption: The degree of DNA methylation is reportedly reduced in NSCLC [2**1**]  Supplementary Table 1

Genes (34): NDST3, ERC1, ZNF174, UGT8, CDH4, FAM178B, PTPRN2, CRACDL, CHCT1, IKZF2, TYW1, MORC1, ARID4B, TPPP, KMT2C, DAGLA, GNAS, BTD, KIAA1217, LCA5L, NLGN1, MN1, CALN1, POLR2H, SLC30A8, NBPF10, KHDC4, DPY19L1, BSG, FARS2, INSL3, KCND3, KCNB1, TUBA8
Column: 41388_2022_2213_MOESM8_ESM.xlsx-Supplementary_Table_2-Unnamed_25
Caption: The degree of DNA methylation is reportedly reduced in NSCLC [2**1**]  Supplementary Table 1

Genes (501): CAPS, CNTN4, NECTIN1, GPR55, TFF3, AJAP1, DOCK9, RAPGEF6, APBA2, SLC6A17, SPTBN1, IKZF4, ADARB2, CYP2C19, MAP7D1, SMAD7, TBC1D9B, KIF26A, FOXI2, TTLL11, SLX9, KIT, OPRL1, MFSD12, RALGAPA2, ACSS2, TG, CDH23, ZCCHC8, EPHB2, ETS1, PACS2, CORO1A, TEKTIP1, TRIM16, NOL6, RSPRY1, FRMD3, PLCXD3, STEAP3, CLYBL, ALDH16A1, TGM5, C9orf153, DUSP8, CREB5, TMEM25, LRP1, RBFOX3, ZC3H7B, PTPRR, GAS7, LMTK1, MOV10L1, LAMP1, ZC3H3, DNAJA3, CHST8, CUEDC1, RORA, C8orf34, BACH1, MAGI2, USP34, CPQ, ELP4, GINM1, PPP6R2, COG5, MYOM3, RRAS2, LCLAT1, NTN1, GABBR2, OVCH1, RALGPS1, TMEM255B, LRP11, ATP6V1H, DNAI2, COL23A1, PCBP3, SLC34A1, MTA3, MYO5C, PTK2, STRN4, PITPNM3, TESC, JOSD1, MAZ, NCOR2, SIRT7, FGFR2, PDZD2, TRMT10B, LPAR3, PROK2, TANC1, ADORA2A, SRCIN1, AFDN, EPS15L1, SF1, FNIP2, STPG1, PLXNA4, ACSF3, PLXND1, SETD1A, SNTG1, DCHS1, ZNF423, LIPC, VAX2, ZEB2, LCA5, RBM46, NCOA1, PPARGC1B, PPP3R1, AMHR2, SV2B, CABCOCO1, SDCCAG8, VASH2, CAPN15, RFX3, EXOC6B, KCND2, BMERB1, AKR7A2, ITGAD, PAX5, PMEL, ATG14, SEMA3A, MUC5B, RARA, ARHGEF18, METTL16, KIRREL3, SORCS2, HIVEP3, ASTN2, CDC42BPG, ZNF687, BMP7, AANAT, MAGI3, CNNM4, GLIS1, HIPK2, FBXL18, VPS33B, SFTPB, MINK1, MMP21, EXOC4, SNX18, CTDSP1, PDE4B, GRIP2, SYNE1, PIP5K1C, EXOC2, NXN, GHR, BAGE3, FAAH, GRIN2A, ALKBH1, EXOSC10, EEFSEC, PRRC2B, XRCC4, MB, TMC2, USP10, CYFIP2, ZNF35, NUP210L, CLMN, CELSR3, KLHL18, TBL1XR1, EVPL, SHISA6, RPH3AL, TNFRSF11A, LIN9, IST1, COL7A1, MEGF6, ASB2, SOAT2, ACTN4, GATAD2A, NIM1K, TBC1D1, NFATC3, LUZP1, ERI3, CNTNAP4, BRWD1, ABLIM1, SLC6A2, STK32C, MEI1, TMEM132C, CAMKK2, VAPB, WDR54, LGALS4, CHUK, SRGAP3, LAMA1, NVL, GALNT1, PSG3, FAM20C, GPHN, PRDM15, ROS1, ASH2L, ASXL2, SYNE3, INTS4, CORO7-PAM16, PHACTR3, NFIA, CACNB2, KDM4B, RAB11FIP3, TRABD2B, LTBP1, TSTD2, RYR3, FNDC3B, AUTS2, WNT2B, DNAAF11, JADE2, ARID5B, GPM6A, NTM, VAC14, RPH3A, RPL26L1, ZNF10, VPS13B, GALNT10, PTPRS, KAZN, CPNE4, TMEM63C, DENND5A, EEF1AKMT3, WWOX, SPTLC3, CACNA1H, ARL6IP6, APBA1, ZBTB20, RASA3, PCMTD2, TBX6, ZNF704, BMPER, CHAF1A, ARHGEF16, TBC1D2, ZBP1, DSG3, ITPK1, EVC2, ITGB4, CELF2, RTN4IP1, FBN3, CDYL, BOLL, DIP2B, CAPRIN2, LRRC8C, SNAI1, GALNT17, PIK3R2, CELSR1, SIRAL2, PKD1L1, PLCL2, WNT7A, PWP2, PRKN, SHISAL1, LRP10, FBXO40, CSK, ACTR1B, LPP, MOB2, ABLIM3, CHGB, DCDC2, MMP20, UBE2L6, NUMB, BSG, AEBP2, USP4, NLRC3, ERN1, SULF2, SLC13A5, IL20RA, FBXO16, SLC8A1, UCK2, ITGA11, TBC1D22A, FBXO7, RIOX2, ZFP37, CRPPA, TMEM181, DNAJB12, STK39, SLC24A3, ACADSB, SYT2, HSPG2, ENOSF1, CABLES2, AHRR, SLC35G2, BAGE, NID1, KHSRP, PAPPA, SCML4, KYAT1, GPC6, NUTM2F, BICC1, ZBTB48, ZMIZ2, VPS13D, MAP3K13, CHFR, MUC16, NEO1, HSPB8, CABP4, UBXN6, FGF14, CORO7, LDLRAD4, SPNS2, FMNL1, CLEC1A, KCNIP4, SVIL, RABGAP1L, CRAMP1, DEFB131A, SDK1, STARD13, HGSNAT, ASPG, TERT, RAB34, ZMAT4, SLC66A1, CHURC1-FNTB, MEIS2, DAPK2, AKT2, ADAMTS17, CASP10, KNL1, TBCEL, ZNF470, CNTLN, RGS5, RAB11FIP5, PRKCH, NDUFA11, EMCN, USH1C, AGAP1, PAK4, SAMD14, LMF1, ZNF568, PTPRD, CABLES1, GREB1L, CHST1, ABL1, LRRC8B, RBFOX1, CREB3L1, AGBL4, CPAP, MYO7B, KIAA1217, RFWD3, STX7, TBC1D8, PRRG2, FAM13A, KIF16B, TLCD2, ERP44, CLSTN1, TTC16, CDKL4, ABCA7, SLC25A18, ANKS1B, FTCD, SLC16A1, THEM4, CDH4, PLCG2, MED24, TRIM9, SNW1, GATB, MTMR3, RAB15, IMMP2L, AAK1, QSOX2, SCARA5, VPS45, PALM2AKAP2, DLL3, KCTD2, SOX6, EPHB1, GLI2, KANK1, PCNT, CTBP2, SLC23A1, VAT1L, CD8B, RNF152, NPAT, BAGE4, ARHGEF11, SEC23B, GPR37L1, EHD2, RGS6, CAPN2, DEDD2, SNPH, PTPRM, IMPG1, STK32A, NMT1, SLIT2, NTRK3, ACACA, PCNX1, ITGAE, TOX2, KLHL12, CCNJL, NUDT5, ZMYM2, NRXN3, KCNA2, PTPRU, SYNDIG1, RASIP1, CCSER1, TPD52L2, EGR1, TTC17, SLC22A16, HPSE2, KIF18B, SORBS3, ASTN1, KATNB1, RBM6, NBPF8, NRXN2, MYO5B, NWD2, LCK, MLKL, UBAP2L, ZNF608, VPS4A, ANKRD11, TFF2
Column: 41388_2022_2213_MOESM8_ESM.xlsx-Supplementary_Table_2-Unnamed_32
Caption: The degree of DNA methylation is reportedly reduced in NSCLC [2**1**]  Supplementary Table 1

Genes (1039): SPTBN1, EEPD1, HSF4, CLDN5, PLXNB2, CACNB4, CTBP1, PGCKA1, LMAN1L, HARBI1, SOS2, STK3, DCAF5, NHERF1, ULK1, CDK11B, DSN1, RALGAPA2, ZMYND11, PPDPF, SPG7, SPRED2, TSNARE1, KLHL22, ADCY3, TNFAIP3, CDC42EP3, CYP2S1, MACROD1, ST6GALNAC6, JAG2, MYH10, RAB7A, RBMS1, IFT46, EPB41L4A, KLK7, WASF1, OTOF, NKD2, UBE2L3, CASKIN1, GARRE1, MTSS1, DGKZ, EPHB6, IQCJ-SCHIP1, CASKIN2, PCDHA12, KLK6, ACAP3, NFIA, MRAS, SPSB3, MAPRE3, ZIK1, GNAO1, TENM4, RGS9, NECAB2, MAP4K3, MMP17, RGS6, KIAA1755, DHX58, FAM13C, TLN2, CDYL2, ATF5, CLTCL1, AVP, MCF2L, WNT7B, COL23A1, SUMO3, DTX1, MFGE8, ITGA5, NUBPL, PRKCE, FRMD4A, COL5A3, PALM2AKAP2, MKLN1, FAM20C, CSNK1G3, CHST1, FNDC4, EPAS1, MCFD2, HSD17B12, PPP4R4, SAMD13, ICOSLG, VPS13D, CAVIN1, RBSN, JRK, MYADM, TRPM2, WDR62, FAM120B, ATP6V0D1, CDC42, TMPRSS4, MAP3K3, PHYHIP, MMD2, FAM229A, NCKAP5, COL27A1, HIC2, AKT2, DBN1, ATL2, SETD1A, FCHSD1, PTGDS, CPSF4, ZNF432, MAML1, CACNA1B, POLDIP3, TYW1B, EPS15L1, FGF22, SNRNP70, BCL9L, RIMBP2, SOCS5, ACTN1, DPYD, LLGL1, ARSG, KCNIP4, LAMA4, TCF3, KLF9, ROR1, NRBP2, DHPS, ZNF710, FOSL1, GFI1, MDK, LIG1, PHF20L1, MIDEAS, LDLRAD4, PRR12, FAM193A, ATAD3C, MAPK8IP3, ENTPD6, ATP8B1, ANKS1A, NTN1, TGFB1, INF2, LLGL2, PLEKHG4B, ZNF423, TRPM8, MIDN, CBS, ECI1, RAI14, SIX5, HOXC8, ADGRB1, ZDHHC8, NFAT5, PLPPR2, PCDHA10, ESRRB, GALR2, LRMDA, TTBK1, ZBTB38, ELL3, UBR3, SLC8B1, TTC7B, SNTA1, SLC16A3, SLC16A10, SLC17A7, ITGB4, ETV1, P2RX6, TRABD, SCNN1D, SH3BP2, ZNF787, HNRNPL, GALNT18, ZNF7, BMERB1, FBXO31, SHANK2, SOX5, UCKL1, SLC3A2, SCN1B, CERK, NTSR1, AFF1, SLC5A10, SMC3, GLT1D1, CLUH, CSNK1G2, MCM3AP, DOCK3, PTGDR2, COL6A1, ABL1, YDJC, DOCK1, DEPP1, SMYD3, B4GALT1, TCERG1L, CTSB, BSG, CACNA1S, EDN3, ICAM5, DNAAF9, TNIK, PLCG2, DYSF, STK24, CDH2, CLEC2L, SPOPL, CREB3L2, NCOA1, DCUN1D1, IBTK, SLC45A1, LZTS3, ALOX5AP, DSCAM, SCUBE1, RAI1, USP6NL, CAPN12, ANPEP, QTGAL, RALGDS, NECTIN1, IL17REL, PIP5K1B, B3GALT5, TUBGCP6, CLMB, LAPTM4B, MCPH1, DPF1, CHKB, IFT140, PCSK5, SLC22A2, RHBG, TAF4, INPP4A, ANKRD11, DBI, HIRA, NCK2, GLP1R, USP49, LONP2, AP2A2, NKX2-2, DYNC1LI2, DTNB, CAPRIN2, ADCY1, GALNT9, NRDE2, GJD4, ARHGEF10, ZBTB46, ARFGAP1, DENND6B, RBCK1, VEGFA, OSR1, NUDT1, BABAM2, DIS3L2, SMAD7, TIMP2, TIAM1, CPAMD8, MX2, GNA11, ZFP30, FOXN2, STK38L, SUPV3L1, MED15, TMEM204, STARD13, CPA5, CDC42EP2, ACTN4, GNAS, IRF5, RAD51B, PRKD2, IL21R, TEAD1, SHANK3, CLEC16A, PLEC, DVL3, ZSCAN30, KCNK3, ZGPAT, AXL, EHD1, ZFR2, SLC12A8, PLEKHG1, DENND4A, ARID3A, PCDHA8, TYMP, DLEC1, RASAL2, ACOXL, PTPRN2, ARSA, RERE, GYS2, PEG10, SLIT3, TGM6, SLC6A8, TPP2, BCAR1, CHST11, CSPP1, SLC39A4, NFATC1, PCDHA1, PIP5K1A, ZCCHC14, KAZN, CNST, SRGAP3, AJAP1, MYO15B, OSBPL10, PKD1, ATOX1, HIVEP3, SLC47A2, ZNF428, CAMTA1, CMIP, CALM2, SLX9, HS1BP3, AP1S1, C16orf78, GSDMD, DLX5, NOTCH3, DLG2, CYBA, WWOX, ATP6V0C, COL5A1, COL4A2, MYCBPAP, FSCN1, RPTOR, PKDCC, TF, FXYD3, HTRA1, NCAM2, MLLT1, MTRR, BRMS1, ZDHHC11, AGAP3, PTK7, PCDHA9, SORBS3, ELL, ATP2B4, RAVER1, TBC1D14, CDC42EP5, CHD7, TXNDC16, TENM2, RPS6KC1, CORO1B, CEP112, RFTN1, APCDD1L, U2AF2, PITPNM3, TCEA2, TMEM108, ARID1A, HEXIM1, ARVCF, TSPAN9, HIP1, SLC35C1, TGFB1I1, CPT1B, AKTIP, MICALL1, LENG8, KRTDAP, ADGRB3, MDGA1, GSE1, IRF9, RASA3, NCS1, SCN2B, NALF1, GALNT2, ATP2A3, CRYZL1, LASP1, DRC5, WIPI1, ZBTB7A, GOLT1B, SPOCK1, PCDHA3, CFAP221, CAMK1, CCN1, NPEPL1, SSC5D, CADPS2, F5, ZNF341, CBARP, RTN4R, COL6A2, NOTO, EIF2S2, THRB, SMIM35, MRC2, ZSWIM5, MATN3, SCARF2, TUBG2, TMEM132D, BACE1, TWF2, CCDC106, PCDHA5, GNA12, HDAC9, PAK4, MIA2, NT5C2, NAV1, TRAK1, ADGRB2, GRB10, LRP5, KPNA5, HPCAL4, GPD1L, ZNF469, FAM120A, RNF157, RHNO1, PANK2, ZNRF1, PDAP1, RNF4, PPP6R2, TUBB3, PLK3, EVA1B, RXRA, C8orf34, ADRM1, POLR2D, ANO2, ZNF16, DNAJB9, GLG1, KCNG4, MED16, DIP2C, FCSK, XIRP2, MAST3, CTNND2, SOCS3, RSPH9, DZIP3, TTC16, LARGE2, RALB, PCMTD2, AHRR, CD9, TMEM185B, ECM1, CHST8, GOLGA1, PHLDB1, RAB11FIP5, NUP210L, ALDH3B2, KBTBD12, DPY30, RUBCNL, EPS8L1, FHAD1, ACSS1, SPI1, TEKT5, DAAM2, ENTREP3, VAMP1, ATP5MF-PTCD1, NOS1, PARVG, ADCY5, SACK1H, FMNL1, PLEKHG3, TRAP1, KLHL29, GNB1L, BICRA, SBNO2, MCOLN3, CTDP1, CASZ1, CHLSN, PTPRB, COL18A1, STXBP6, LRRC37B, WDR43, CABP7, BEAN1, TTC27, TNFRSF14, NFIX, BMF, PRR30, BTBD2, IQCJ, RSPO4, USP43, LAT2, NBAS, TOM1L2, MYT1, RYR1, DOCK6, KIAA1217, DPP10, GCKR, SYTL3, MAN1C1, RSPRY1, SLX4IP, CEACAM18, CABLES1, EEF1A1, SULF2, CCN5, DPF3, TFR2, TFEB, AGMO, PRX, PCDHA6, MOV10L1, ARID1B, ADM2, TBXAS1, RPS6KA2, LETM1, BCAR3, PDIA5, GPSM1, BAIAP2L1, PCDHA4, FUT8, WDR18, ZDHHC1, PIEZO1, GLI2, OGFR, THEM6, PLXNA1, AKT1S1, CDH11, SEC22B, MFHAS1, LGI4, PAQR5, PLA2G2E, AMBRA1, DNMT3A, FBXL7, SMTN, ADAMTS16, PXDN, PCDHA13, MARK4, STON2, RAPGEF5, SP140, COMT, LZTR1, LAMA5, SLC4A5, CAPZB, DPP9, ARHGAP35, ZDHHC7, GRID2IP, FGGY, AGBL5, EYA2, THAP7, PDE2A, SACK1E, SLC35F4, ACTR3, CLIP4, PLD5, XDH, FRMPD2, ENG, SHH, GRM5, GRID2, RBPMS, CAMK2D, ALK, RASGEF1A, FNDC3B, MZF1, GSDME, SUN1, PPP1R21, NINL, NXN, ARHGAP45, ZC3H18, PDE4C, MSI2, GNPNAT1, UBR5, VHL, ADGRF3, AIP, LIPE, LIPH, OSGIN1, PTPRE, TTYH3, ZNF853, PCDHA2, LGALS3, ABCG1, HK1, FBXW4, SLC38A12, RASSF4, TRAM2, NYAP2, CYP26B1, CUX1, APLF, TNS3, PPP6R1, ADGRA1, GSC2, ZNF521, MICAL3, WBP2NL, ADCY7, RNF185, DNA2, LSM12, LPP, PI4KA, FERMT2, SEC13, VMA22, ATP2C2, ARHGAP31, TRIO, NAT14, GAREM2, FNDC11, RPH3AL, CACNA1A, SCN5A, TAFA5, BCO1, CHRM2, TRPM3, TRAF3, MAD1L1, TMEM51, CDC34, PPFIA1, HOMER3, PRKCA, TRPM4, SNAP29, ARHGAP26, TXNRD2, MYO7B, COX19, KLK2, ANAPC13, DNAAF1, AP1G2, SCML4, SNN, EPB41L2, MEMO1, ARHGEF3, FOS, SPACA6, BRD1, CACNA2D4, GPR17, RASGRP2, NHERF2, ANGPTL4, MEGF6, ADAM15, ZFPM1, MTHFD1L, PPFIBP1, KAT6A, TNNC2, VOPP1, SLC15A3, MAFK, PRDM8, ANO10, HSDL2, CENPO, TOGARAM2, LPCAT1, TANGO2, WNK1, INPP5A, NEK6, CACNA1G, ANKH, MOB3A, ZDHHC14, MOB2, MICALL2, SMG6, ZNF638, SIGLEC1, NCOR2, PRR5, TASP1, FBXO11, FOSL2, ACYP2, FBRSL1, SULT4A1, SKI, FADS3, CSPG4, ADAMTS2, KIFC3, GGA2, CNOT3, ANKRD53, NRSN2, DNAJC3, CEBPZOS, BCL3, DIP2A, ZMIZ1, CRIP2, PLB1, SLC34A1, SPIN1, CIB4, IDH2, TP53I11, RHOQ, ZNF331, CIMAP1B, RNF19A, SH3RF3, KIF6, CACNA2D3, HOXA10, PCDHA11, PRR29, TESC, TTC7A, NOSIP, SLC7A5, KIAA1549, PRDM11, TPD52, BRSK1, CDCA4, PRKAR1A, TRIL, TMEM163, ITPRIP, GPR20, WWP2, JKAMP, POR, LIMS2, BFSP1, ZMAT4, BRAF, SZRD1, RAC1, ZNF395, CDK2AP1, VIPR2, VAC14, TSPAN18, ADCY9, SEMA4C, HDAC7, ZYG11B, PCNT, ESS2, PKNOX2, PM20D1, FMNL2, ZNF644, SSH1, GJA3, PLXND1, CD6, DMPK, PRKCD, SLC7A6, ENO1, ELMO1, WNT3, SHB, TRAPPC10, PLCB1, PTPN18, ATG13, UBTF, SLC37A3, MERTK, GLB1, NBPF10, ATG7, CAPN13, FAM222A, CHST12, HDAC5, CPNE5, MRPS9, GFPT2, BOC, ZNF575, CDH5, ADD1, ABR, CST3, ZNF517, CHD2, WDR24, CYRIA, ULK4, GDPD3, ARFRP1, RASSF3, HMG20B, CNTNAP5, THADA, FBLN1, RPRD2, NUP62, POLM, COL4A1, SS18L1, FNIP2, FAM228B, SHPRH, RALY, CHSY1, ZFHX3, SSBP3, SLCO5A1, HEATR3, RTN4RL1, GRM8, C2CD2, OBSCN, EPPK1, SLC25A21, ACTMAP, SCN4A, SAMD4A, CTBP2, FEZ2, BCOR, FOXM1, NCALD, NTF4, VAV2, HDAC4, APP, SLC4A11, C8orf82, ITGB2, MGAT5, SYT13, POFUT2, SYNCRIP, KMT2A, LTBP3, VWF, TSPAN32, KIZ, CCDC159, PCDHA7, NIPSNAP2, GEN1, CALD1, MXD4, SLAMF8, CDC25B, LMO7, PRDM16, PLS1, MKNK2, EXOC4, HDAC10, RPS15, ARF1, QNG1, CTDSPL, RBM19, PUM1, ANKRD33B, CAMK2B, LFNG, TMEM266, TPCN2, SMPD3, SMAD6, CAMTA2, LMTK1, FA2H, PLIN2, RTEL1, PPFIA3, ABCG8, GALNT14, LMLN, STX17, NWD2, MAPK8IP1, PCDHAC1, LBH, ZNF48, PKM, EFR3B, MSH2, RUFY1, PLEKHA4, NNT, ZHX1, SRRM2, TEAD4, FGF9, PSME4, AGAP2, RAB6B, CCDC17, ADARB2, TPD52L1, TLE2, NOL4L, CREB3L1, RBBP8NL, CBFA2T3, SIRT1, SLC30A3, AFAP1, ZC3H3, PIP5K1C, SDCBP2, THRA, SMARCD3, NBPF8, TMEM44, SNX17, KCTD11, GALNT17, KIAA1671, PRKAR1B, OXCT1, CDH4, GTF2IRD1, ERG, PNPLA1, GSG1, RGS3, AHDC1, AIFM3, PCGF3, EFNA3, ACSF3, RPRD1B, SYCE3, CLDN18, EDC4
Column: 41388_2022_2213_MOESM8_ESM.xlsx-Supplementary_Table_2-Unnamed_39
Caption: The degree of DNA methylation is reportedly reduced in NSCLC [2**1**]  Supplementary Table 1

Genes (60): TMEM91, UGT1A7, CHD6, ABLIM2, USP34, UGT1A8, MAEA, RABIF, UGT1A5, KMT2C, SMIM35, CELF2, LDLRAD4, ATP9A, SMYD3, ASAP2, CAPZB, ANKS6, PSD4, PCSK6, MPRIP, UGT1A6, CCDC171, CORO2B, UGT1A10, HS3ST4, HRNR, UGT1A9, INPP5A, MECOM, UGT1A4, MAMDC2, PRKAR2A, PDGFC, BSG, THSD4, EFCAB6, SHISA7, ZMIZ2, CHODL, NPL, CDH13, EFCAB13, AIFM3, CX3CR1, SND1, AREL1, ACTR10, TMEM71, FNBP1L, PDXDC1, CDKL1, PRDM2, GPC6, DRG2, HSPG2, TRPC6, GTF3C1, ROCK1, PTPRN2
Column: 41388_2022_2213_MOESM8_ESM.xlsx-Supplementary_Table_2-Unnamed_46
Caption: The degree of DNA methylation is reportedly reduced in NSCLC [2**1**]  Supplementary Table 1

Genes (49): PLXNB2, PTGES3L-AARSD1, AIFM3, UVRAG, PDE10A, LAMA5, CNIH3, LZTR1, MEIS3, UGT3A1, PDF, RUNX1T1, NAALADL2, NRXN1, TENM2, PRDM11, NUP62, FOSL2, DISP3, EXD3, IQSEC1, KIRREL3, CHST8, PTPRE, ATP2B4, PRDM16, COG8, KIAA0040, SEC23B, CEP89, DPY19L4, ASPM, AARSD1, ARHGEF2, DEAF1, CYRIB, BSG, RNFT2, RBKS, ADAMTS17, KCNQ1, FRMD4A, SPDYA, CYRIA, MED15, PRIMA1, CFAP221, RASA2, IL4I1
Column: 41388_2022_2213_MOESM8_ESM.xlsx-Supplementary_Table_2-Unnamed_53
Caption: The degree of DNA methylation is reportedly reduced in NSCLC [2**1**]  Supplementary Table 1

Paper: PMC8933279
